Paper: PMC10353225
Source: Rummagene, which extracts columns of genes from supplementary tables. Genes are given as human symbols even where the study used another organism, and not in the table's order.

Column: 13104_2023_Article_6423.pdf-0-Symbol
Genes (26): APP, ATM, CCNT2, CD2, CD48, CD80, CD83, CDC7, CXCL9, CXCR4, IGF1R, ITGA2, KLRB1, LILRB1, PIK3R1, PRKAR2B, PRMT1, RAD54L, S100B, SDHA, SERPING1, SIRT3, SOCS1, SPN, WEE1, XPA

Column: 13104_2023_Article_6423.pdf-0-Symbol_1
Genes (25): ADCY7, AHNAK, APOB, ATP5PF, CALM1, CDK8, CDKN2D, CFLAR, EPHA4, GTF2F2, IWS1, LAIR1, LGALS3BP, LRRFIP1, NEFL, PARG, RAD1, S100A4, SELPLG, SERPIND1, TIAL1, TLK1, TNFSF11, TRAF3IP3, UNG
